Source: Rummagene, which extracts columns of genes from supplementary tables. Genes are given as human symbols even where the study used another organism, and not in the table's order.

Genes (8): BRCA1, CDC27, NCCRP1, NPEPPS, RNF25, RNF7, TRIM37, UBE2H
Column: fgene-11-612196.nxml--The_detailed_information_of_eight_prognostic_mRNAs_significantly_associated_with_the_prognosis_of_pancreatic_cancer_patients; fgene-11-612196.nxml--Unnamed_2
Caption: (risk gene) obtained by multivariate Cox analysis were used to construct a risk model (**Table 3**)  The detailed information of eight prognostic mRNAs significantly associated with the prognosis of pancreatic cancer patientsEnsemble IDENSG00000114125ENSG00000141279ENSG00000188505ENSG00000012048ENSG00000108395ENSG00000163481ENSG00000004897ENSG00000186591

Paper: PMC7782244
